Source: Rummagene, which extracts columns of genes from supplementary tables. Genes are given as human symbols even where the study used another organism, and not in the table's order.

Genes (18): ABO, AK2, CCND2, CSMD2, CTNNA2, DMTF1, EPC1, GSTM4, IARS1, JAZF1, KIAA1217, OLFM3, PCLO, PPARG, SEC16B, SPATA18, SPTBN2, TERT
Column: medi-102-e35145-s002.docx-0-Closet_Gene

Genes (15): ABO, CCND2, CTNNA2, DMTF1, EPC1, GSTM4, IARS1, JAZF1, KIAA1217, OLFM3, PCLO, PPARG, SEC16B, SPATA18, TERT
Column: medi-102-e35145.nxml--Closet_gene
Caption: ccFDR results are shown in Table **1**  Conjunctional cFDR for 16 pleiotropic SNPs in bladder cancer and obesity-related traits (ccFDR ≤ 0.05)SPATA18JAZF1SEC16BKIAA1217CTNNA2PCLOOLFM3EPC1ABOCCND2GSTM4DMTF1IARSTERTPPARG

Paper: PMC10552987
